Paper: PMC3945913 (part 3 of 4)
Gene lists read by software from the paper's tables and supplementary files (Rummagene). Names were converted to human gene symbols, whatever the organism studied; row order is not kept.

Column: supp_M113.032953_mcp.M113.032953-2.xlsx-Table_S11-Unnamed_4
Caption: Supplemental Data
Genes (1281): COL7A1, SELENOT, UQCR10, BNIP1, CMTM3, PCYOX1, ASPDH, PTP4A2, EIF3M, FMNL2, PNPO, ATPAF2, PAFAH1B3, SRP72, MED12, ATP5ME, TRAPPC5, PGP, VAMP7, NDUFB6, MRPL24, VPS4B, SNRPG, MAP2K3, DNAJB11, ELOC, STX7, MRPS21, ACYP1, PDE12, MRPL22, SNRPA, VAMP3, HMGCS1, ROMO1, NDUFB1, ARL6IP1, EDEM3, CUTA, PTPMT1, FYCO1, SAR1B, UGGT2, EXOSC2, DNAJC2, PCK2, BIRC6, BUD31, BYSL, NAA10, ZC3H15, PCLO, GFUS, MRPL44, DPP7, TIMM8A, NUDT2, RRAS, TMED5, GSTZ1, OR1B1, SUMO3, TRIM25, MRPL17, ARFGEF2, STX3, NDUFS7, PLXNB2, UBE2I, STK24, TNPO3, DDX6, USP24, SSR1, CDC5L, TAX1BP3, H1-2, MRPL23, EFHD1, RAB17, GSDMD, RBM26, ZC3H4, KRT78, HINT2, VAT1, RPLP1, OCIAD2, GAK, NIPSNAP2, SEC23A, MRPL48, PADI1, CREG2, URB1, TMEM41B, LYRM7, KRT26, SH3BP1, PYCR1, NDUFA12, GBA1, ARAP3, MRPL13, ROCK1, EIF2A, MRPL49, NAA16, PPP1R10, TIMM17B, COPS7A, GGH, GLE1, FAT3, SNX1, GFM2, WASHC5, POLR2L, SCD, NELFB, CTSC, KRT2, ISOC1, TOR1A, COPS6, GOT1, MRTO4, BCCIP, FCGRT, COX20, TADA3, DNAH6, MTHFD2, MED23, KIF5A, QSOX2, PRAF2, HECTD1, GET3, SEC24C, KNTC1, WNK2, ACSL5, NDUFA11, TOMM6, NPLOC4, ACIN1, DCPH1, MYCBP2, TEX10, UROD, DCUN1D1, GNPNAT1, GRN, PPP3CA, CTSL, EIF3K, LSM2, KPRP, DHRS4, SLC25A32, DHX37, KRT5, SLC4A2, TBCD, UGP2, CALB2, H4C7, HDHD3, TXNL1, IPO11, KRT27, EXOSC5, ABCF2, ZRANB2, MRPL4, VPS35L, EBP, CAMK2B, RBM3, MRPS17, BLVRA, TRAF3IP3, CLN6, H6PD, RNF213, EMC8, NOP10, INSR, FIS1, PEX1, TRMT112, PTPA, RPLP2, FLOT2, RDH11, DUT, SART1, CDC73, FKBP15, ASMTL, RRM2, MRPS22, KRT76, TIPRL, POLR2B, PTPRE, SPTLC2, TLK2, MPG, PCYOX1L, NUCB2, NF1, FLOT1, CAMK1, MAK16, NPC2, BPNT1, SNX9, PRKACB, MOV10, BRAT1, PAEP, GLIPR2, XPOT, RHEB, RPS24, STARD3NL, NEFH, CFAP20, FANCI, CNDP2, COX7A2L, CSNK2A1, TLR9, SARNP, RPL35, MRPL41, CD109, LYPLA2, TTN, TM9SF1, H1-0, GOLGA4, ARPC1A, TMEM126A, ASCC3, SF3B6, RNF125, MEF2D, ELOVL5, COL6A3, CAND2, TWF1, ALG5, TOP2A, PFKM, PSAT1, TAPT1, SCARB1, ARL3, AKAP1, MAPK3, RAPGEF1, CELF2, PTGR1, BRI3BP, ICAM1, LYPLAL1, PRKCD, DNM3, POLD1, NAE1, DCXR, ARPC5L, CDK5RAP3, IVD, RAB3B, AHCTF1, SUN1, PDXK, NUCB1, ANAPC7, FAU, VPS26A, FDXR, HCCS, RPL14, ZNF207, PARVG, MYO6, PRPSAP2, AKAP9, NOP56, MCM3AP, STAG1, EIF3G, IGF2BP2, GMFB, RPS17, PPP6C, TRAPPC4, GNS, CISD2, PRP4K, MYDGF, OPLAH, ABHD10, CALU, COPS2, TRAPPC3, DIDO1, DENND3, TARS3, KANK2, MROH1, DUSP3, UBE3C, IPO8, APLP2, NDUFA8, ACP1, LAMTOR2, RAB22A, ITGA3, MRPL39, OXSR1, AKR1E2, TXNDC12, UBXN1, EEF1E1, EIF5B, EIF2B1, DDT, TIMM13, DNAJC3, FTL, ALDH4A1, STUB1, CTNNBL1, LAS1L, MIX23, INPPL1, NDUFAB1, ABHD11, DHX29, SRM, NDUFB9, MRPS34, ACAT2, AGL, PFN2, EIF1, FAHD1, PPA1, TIMCC, GGT1, CD68, PDIA5, PLGRKT, ERH, RBM28, VMA21, USP15, UQCRB, RBMX, DOCK5, RPS29, PPCS, MRPL14, UBE2E1, IFITM2, PRPF31, KRT1, CD59, SPTBN1, RRM1, HMOX1, ACADS, AQR, DRAP1, STX12, ARAP1, PPP3R1, RAD21, SIN3A, MRPL18, SUCLG1, RABL3, ADSL, CNN2, LAT2, HMGA1, BANF1, UBE2D3, FLNA, PNPLA8, MTO1, PDCD11, COX4I1, EIF4B, VPS28, EMC7, PTPN11, MPST, COQ8A, RAP2B, HACL2, SLC35E1, BAG6, TRA2A, PLP2, RTCA, NUDT3, TBCB, MFSD1, SF3A2, NIT2, CHID1, GRSF1, VPS29, ALYREF, G3BP1, EIF4E, SEL1L, MRPL53, MRPS26, TACO1, MRPL21, LRRC47, PITPNB, HIBADH, DHX16, PRPS2, PRSS3, EIF3I, ABCF3, RHOT1, ACOT13, CHCHD2, PLCB2, PSMD9, LARS2, GRAMD4, CLIP2, PTRH2, SGTA, GAR1, RPS10, SSRP1, RFC5, HNRNPA0, HSD17B7, EDEM1, RPL23A, TMX3, SEC11C, SPTBN2, APMAP, DNAJC13, MOGS, NIPSNAP1, APRT, KPNA3, PBDC1, NDUFV1, PPP1R7, DDRGK1, GBF1, RPRD1A, SON, EBNA1BP2, RBMXL2, SNX6, SMARCD2, YARS2, CPSF3, PLAUR, KRT4, BAX, NHLRC2, RP2, COPS3, MRPS2, HKDC1, KRT15, H1-10, TNPO2, UFD1, COG2, HEXA, CRLF3, CCDC25, FKBP1A, RTF1, URB2, ANKRD44, HRH3, NCBP2, TFRC, AK5, HSPBP1, SDHB, UBA3, TMEM167A, MMGT1, EIF3H, ACO1, PSAP, ANKAR, POLR1C, NAGA, KRT10, TEX264, PLXNC1, DPM3, ANKRD17, SLK, MRPL1, H2AZ2, ACTL6A, SELENON, HLA-B, MPC2, PSMD5, CLPTM1, SYVN1, NCOA4, LRBA, PYCR3, SLC25A43, KRT37, CUL1, BRK1, PAXX, BZW2, GPS1, AP2A1, NDUFA10, ALDH3B1, DYNLRB2, PLOD1, VPS45, DDX24, DYNLL1, HINT1, AKR7A2, DYNLRB1, DYNC2H1, FAF1, RCN1, CPOX, UBE2A, TIMMDC1, FASTKD4, MYL6B, PDCD5, XPO4, SDR39U1, NAV3, EIF2AK4, LSM4, SEC23B, H1-3, LSM6, CENPF, MAP2K2, UBQLN4, ZNF638, TBCE, VWA8, PI4K2A, CTSA, NQO1, PUS1, MRPS35, CEBPZ, KRT7, SERPINB3, MRPS14, BLM, RRAGD, KRT28, THRA, GNL3, TSLIG3B, CMIP, APEH, GUF1, SRP19, UBN2, MRPS24, RETREG3, CEP250, CUL5, KRT77, MMAB, MRPL9, NDUFC2, DAZAP1, TOM1, MCTS1, PLCH1, QDPR, KPNA6, NCAPD3, PROX1, TRNT1, NUDT1, MANF, SERPINA7, GALK1, MGST2, DIMT1, DNAJC11, CIAO2A, MRPS10, ZC3HAV1, DNAH12, DNPH1, MYO1C, KIF5C, EXOSC7, DIABLO, TYROBP, RAB4B, DCTN1, DBNL, UBE4B, ERCC6L, CSNK2A2, GLG1, BAZ1A, FARSA, POLR1A, GBE1, RPL37A, PPOX, ALG1, CHORDC1, KRT19, PIN1, YBX3, AP1M1, CYCS, EMC4, SPRYD4, RRS1, VMP1, QPRT, MRPL58, TARS2, TSNAX, TFAM, UQCRH, PUS7, THRAP3, COA3, SNRPA1, SCAMP1, SKIC3, SEC13, GLRX5, KRT71, CNPY2, CISD1, APOOL, CHMP4B, LAMTOR3, FRMPD4, LMF2, BAHCC1, FHOD1, SAR1A, MRPS28, CBR1, ANK2, GNPDA1, PPP1R12A, PAFAH1B1, OAS3, SORD, AP2S1, MCCC1, NDUFV2, RPA2, FTSJ3, ATP5F1D, HIBCH, CYP51A1, ALDH16A1, RPA3, COA8, NCKAP1L, SMARCA1, MRPL43, MAN2A1, PSMB5, MYO7A, MRPS31, XPNPEP1, ATP5PF, CPD, MRPS27, TSFM, EIF2S3, DNM2, ELOB, CBR3, NCLN, ANAPC1, MRPL47, SNX3, KRT20, AKAP8L, SRI, MRPL42, PITRM1, BAZ1B, SYNGR2, MAP2K1, RPL7L1, NAGK, UBE2J1, RENBP, SLC33A1, HERC1, BLTP1, TXLNA, ACE, EP300, OR6T1, AP2A2, COPS5, DUSP23, PSIP1, COPE, SH3GLB2, MOB4, RSU1, LAMP2, ADK, MRPS16, AMPD3, MICOS10, CLIP1, EXOSC9, HACD3, ISG15, HSDL2, SMAP2, RPA1, NSA2, PMVK, RASA1, JAGN1, RALYL, DHFR, NOL6, KCTD12, TSG101, MRPL12, PIGS, TELO2, SNX5, BCKDK, PSMB6, SAFB, CYRIA, EXOC2, SLC27A3, PGM1, GLRX, MRPS25, KDM3B, EWSR1, MRPL19, PRPF6, EMC6, EXOSC6, MAN1B1, HEBP2, CTTN, ATP6V0A1, THOP1, KRT84, ITGAV, NT5E, CLPX, SBDS, SPTBN4, OXCT1, PSME4, LRRC8A, RPL35A, REM1, RBP3, LRP1, WDR82, ROCK2, NDUFA6, KRT38, FKBP3, TIMM23, SEC24B, TMF1, KIF18B, IKBKB, NDUFA3, MAGEB3, COX5B, PA2G4, DCTN2, MRPL11, RPRD2, GALNT2, GGCT, MAGOHB, TMA7, SNRPB, MVD, CRYZ, KRT6A, TMX2, POLR2E, ITGAD, GOLPH3L, ACACA, DEK, CLTA, MRPL3, TST, SRSF9, CELF4, DNAJA1, LYST, USP10, WASF2, MAP10, PSMD14, MAD2L1, ATP6V1F, DDX47, NAMPT, FBXO22, MYO5A, DRG1, NCAPG, NUTF2, ATP5F1E, KRT24, SCFD1, AP3M1, NSRP1, BDH1, ZC3H13, MEPCE, COPZ1, EXD2, ARID4B, PDAP1, AIMP1, MMUT, PHF5A, MTOR, PFDN1, UGDH, NCBP1, NDUFA2, MRPL27, CROCC, ADRM1, NUDCD2, SLC4A1AP, DYNC1I2, HCFC2, TYMP, SNU13, IBA57, CC2D1B, PLCB3, SPN, PPID, UBE2V2, PPME1, MAPK1, KRT79, EPHX1, ARHGAP1, NUP62, F5, DCAF1, YBX1, LGALS3, UAP1, HNRNPH3, EPB41L3, GTF2F2, PPIE, DYNLL2, UCHL3, KRT80, DCTD, RBM4, CUL2, TUBG1, ARFGEF1, RBMXL3, CTSD, CD14, BROX, MPDU1, PSMB9, GOLGA7, TMED4, GTF3C4, UFC1, SLC25A40, SNX12, BSG, GID8, ERG28, EPDR1, DOCK9, SF1, GEMIN4, CNPY3, LEMD3, TJP1, BET1, KPNA1, RPL31, EIF3D, UQCC2, RPL32, SEC31A, WAPL, ACTR1B, DDX42, ALB, TBCA, RPL3L, AP3B2, RAB4A, UQCC1, GYS1, PDPR, MEMO1, ESD, ACAD8, SLC27A4, RAB27B, SRRM2, TUT4, EIF2B4, NDUFB5, QKI, CNN3, MACF1, FKBP4, SMS, ISOC2, PFDN5, GIGYF2, KLC2, IKBKG, PRPF3, GUK1, PRKACA, POLR1B, NMT1, MGST1, DCD, NEDD8, GTF2A2, ACOT7, NAP1L4, SUPT16H, KRT16, DCTN3, C8orf82, EMC2, KDELR2, DHRS7B, SBNO1, FKBP2, NELFCD, DDX54, TOR1AIP2, NDUFS5, TNS1, SIGMAR1, TMED9, TMED7, PAFAH1B2, RUFY3, TAF15, AIP, KCNAB2, MAPRE1, SWAP70, EHHADH, ATP6V1G1, GLRX3, APOO, U2SURP, CBFB, MRPL46, PREB, PFDN4, PRPS1, P3H1, WDR5, COX7A2, CIRBP, ARMC10, HMX3, RNF20, SYNE2, NCKAP1, RAD23A, KRT9, UQCRQ, SCPEP1, B2M, ATP4A, ACBD3, CLASP2, HLA-G, NUP88, IDI1, PFKP, MTFP1, USP4, KRR1, NUDT5, RFC4, GSS, LRCH4, HERC2, H1-4, POLR3A, FUNDC2, GNAZ, COPS8, TMEM214, POLR2C, MRPS18B, PFDN2, TM9SF3, YTHDF2, GAA, FAH, AGO2, IFI30, ZW10, IDH3G, PNN, ABHD14B, PFAS, ABCB7, DDAH1, QNG1, TBC1D9B, CDV3, DDX50, CBX5, ATG9A, KRT72, UAP1L1, MOB1A, MSH6, ELAVL4, RTN2, MAP4, RNASET2, TIMM21, MNDA, NAA25, DNAJA2, TOP1, TMEM70, NAA50, CLIC2, KDM1A, PDCD6, CTSZ, TIGD6, ENY2, RMND1, PSMG1, HBB, RASA3, TXNDC17, DST, PITPNA, EXOSC4, SUGT1, DENND4B, OPA3, MRPS23, NDUFB11, PARP4, KRT14, MARCKSL1, UMPS, PPIL3, RFC2, PRXL2A, OBSCN, PSMD13, MYG1, PDS5B, BCKDHB, MAN2B1, BAK1, MRPS15, CD276, RAB25, KDM4A, TTBK2, CELF1, DENR, FIP1L1, EHD1, MRPL16, ITGA5, LEMD2, SKIC8, GPAA1, MAPK8IP3, PEPD, SKP1, TIMM8B, TMEM109, NISCH, NDUFA7, WASHC4, EIF6, DNAJC10, AP3S1, DPYSL3, VPS25, KATNAL2, OSBP, HSPA14, SERPINB9, OAT, TRABD, PUM3, LACTB2, ARHGEF1, MT-CYB, RIDA, KRT73, NDUFA13, ATP1B3, STRAP, TOLLIP, FRY, GCDH, CD9, SNRPD1, RECQL, FAM162A, DBN1, AP1S1, SPR, HTATIP2, NIT1, SMC2, PRKAG1, ATP6V0C, ECHDC1, GTPBP4, TBL1XR1, SNRPD3, NDUFA9, EIF1AY, ERO1A, BCAP29, PTGES2, KRT75, NUDT21, MRPL10, H1-5, SMARCE1, NCAPD2, RRAGA, FUS, SAFB2, ATP5MG, GNA11, NDUFAF3, YKT6, S100A16, HS2ST1, OGFR, EMG1, REEP6, TOMM34, SLC25A15, CMTM6, USP39, DEGS1, ARMC8, NDUFA5, MRPS18A, NME3, EVL, LOC391322, DSP, DCPS, PPIL1, TYMS, TRAM1, PC, CRTAP, GPNMB, KIF1B, LAMTOR1, RCC1, KRT17, ANP32D, COX6C, PRKAR1A, THUMPD1, NHP2, SLC22A25, SSBP1, CUL4A, BTF3, PITHD1, TTLL12, CDC42BPB, KRT3, RPS6KA6, ADH5, BOP1, KIF4A, NOP9, TMED1, IFT25, GOLPH3, ARHGEF6, TOMM5, GRIN1, CNIH4, LAMP1, MTX2, BCL2L13, ACTR1A, KRT13, XPO7, NDUFS8, RAF1, AKR1A1, ME3, PEA15, NTPCR, PPFIA1, FMNL3, DAP3, PSMG3, GFAP, RELA, ACACB, ASAH1, STAT6, DNAH17, COX6B1, RABL6, POLR2H, EMC1, PPP4C, OGA, FAR2, KMT2C, MRPS7, NDUFB8, SLC67A1

Column: supp_M113.032953_mcp.M113.032953-2.xlsx-Table_S12-Unnamed_4
Caption: Supplemental Data
Genes (1538): GBA1, SRP72, TRIM33, YTHDF1, BAG6, STAT3, CTSB, CORO7, KIF1C, CLINT1, UQCC1, SMARCA2, KANK4, THRAP3, CCDC88A, FAH, EIF3J, ELOVL5, GLIPR2, NPLOC4, YBX3, FDX1, RUFY1, FASTKD4, CHCHD2, RAPGEF1, YBX1, GNL1, PRPF40A, PBK, SUMO3, SACK1H, HINT2, RPS6KA1, PSMB7, HTATSF1, YTHDF2, ECHS1, KRT6A, GCLC, RPA1, POLD1, LIG1, BCL10, TOP2A, RECQL, SRP19, DNAJC8, DCK, CCAR1, PTGR1, SERPINB10, GOLPH3, ERO1A, RPA3, DPM3, ABCB10, AIFM1, PNPO, TSNAX, MRPL18, SUCLG2, MRI1, THUMPD1, LETM1, RMDN1, TMEM214, PURA, NCLN, STK10, TRAPPC8, AP1G1, ABHD12, TOLLIP, ZC3H4, USP19, HSPBP1, RPRD1A, MICOS10, MACF1, TBL2, KRT24, COX6C, SNRPB2, DDX54, RTN1, CENPF, ATP5MG, RSL1D1, HUWE1, UGGT2, PNPLA6, OR1B1, MIX23, CTSL, STK24, ITPR2, HNRNPH3, KIF18B, ATP6V1G1, MRPS14, NUP98, CELF2, PYGB, PCLO, HCCS, CPNE2, CIRBP, AP3B2, CLPTM1, UBXN4, PEX1, BLTP1, COPE, VKORC1, PHKA1, TLR9, RPIA, CLPX, NCSTN, KRT20, PGM2, PLAA, ROCK1, NHLRC2, KRT32, NAMPT, ENY2, EWSR1, ACAD8, PSAP, MEPCE, ADSS2, INPP5D, TRABD, KRT80, PRKACB, ARPC2, DNAJC2, BIRC6, CROCC, RAB3B, CYCS, DYNLRB1, EBP, SEC13, TRMT10C, CNIH4, EPB41L2, NDUFS5, CDC73, HSPA14, ALDOB, RALB, EIF4E, BROX, GLG1, PPIL1, UGGT1, ATPAF2, RPRD1B, PRRC2B, PITPNA, NDUFB1, TPP1, PPP4C, RAD23A, NEK9, TSPO, ACOX1, HMGB3, HIBADH, SPTBN4, RETSAT, TBC1D9B, PCYOX1, DNM3, UQCC2, RAB17, CUL3, MOGS, PITHD1, LSM6, LUC7L3, LRRFIP1, SLC25A32, RALA, IDE, EHD4, RRAS, MRPL14, AP1M1, TMEM167A, GTF2F1, UBA2, KRT4, AK2, ABCA1, CELF1, BANF1, MMGT1, SH3GL1, TIMM21, MTHFD2, TMEM165, SF3A1, PDCD11, EDEM1, TIMM8A, TAF15, SCAF8, UTRN, PCBD1, OSBP, ABHD11, HSD17B7, ATP5F1E, PRPSAP2, AKR7A2, UBE2S, CD151, SLK, UBL5, LNPEP, RHOG, DHRS7, DDRGK1, NPC1, PDS5B, GOSR1, PLPBP, PRPF3, AGO2, RHEB, MTA1, ATP6V1E2, AP2B1, HNRNPA3, ABCA13, MOSPD2, PPP1R12A, RBMXL3, GOLGA7, PNPLA7, MRPL48, SMARCA5, ACADM, PGRMC2, H1-10, DCTN3, TRAPPC3, ADRM1, DLAT, MCMBP, SLC25A22, GATD3, RALYL, RHOT2, DAZAP1, PCK2, MRPL27, PAXX, CTBP2, TIMCC, MED23, TPP2, AK5, SAFB, ATP5F1D, MRPS7, MAP1S, PYGL, TMA7, ERLIN1, DCTN2, PNPT1, SNX2, SLC35E1, RAB31, LYPLAL1, ALB, ROMO1, VMA21, TEX264, CAT, DDX23, TRIP10, MRPS27, KRAS, JAGN1, CTSD, ATP1B3, BET1, GGT1, KMT2C, EVL, PRKAR1A, DOCK8, VWA8, PGLS, ACYP1, MYOF, SEC31A, NAT10, IQGAP3, HNRNPLL, FIS1, USP10, ANP32E, SMARCC1, SEC11C, AHCYL1, HEATR3, LTA4H, ARMC10, TAX1BP3, RNF213, SLC2A1, ATOX1, TST, SEC11A, PPP1R7, RCC2, DDX6, BOP1, DDX18, MRPL53, MICAL1, SMS, H1-2, CAPG, RABGAP1L, PMVK, PDS5A, NOLC1, TMEM41B, NHP2, CALU, MRPL44, CDV3, NUDT3, TRIP12, COA3, FBL, SNRPA, TBC1D4, ARFGEF2, ARAP1, VCPIP1, PUF60, KRT27, INSR, POLR1A, RDX, KRT38, MRPL39, CMTM3, UBE2A, BTF3, FUS, CYB5R3, CIAPIN1, NRDC, EMC8, CPSF1, NDUFA3, NLRX1, ARL3, SRC, NUP54, TBL1XR1, MRPL23, STX4, TMEM109, DBI, DNAJC7, KIF4A, MIA3, SDF2L1, KRT15, ATP6V1F, ASAH1, MYO6, ABCF3, GLRX5, WDR5, TBCD, STAG2, LOC391322, CFAP20, REXO2, KRT84, EBNA1BP2, KNTC1, CNPY2, MRPL41, QNG1, DKC1, NDUFA10, LAMTOR3, EIF2A, PHKA2, LSM12, CTPS2, SART1, NLN, HMGA1, CNP, MEMO1, EFHD1, NOP10, LAMTOR2, NDUFS7, PNPLA8, TYMS, RBM3, VAT1, UQCRQ, EIF3I, C1QBP, PAFAH1B2, SYNE2, EPHA2, GTF2F2, CDC42BPB, KRT26, CLPB, GAA, HERC1, MDN1, SDHB, OGDH, DEK, PLCB3, WDR26, DAP3, RPS6KA6, U2AF1, PRPH, KLC2, PDCD6, FTSJ3, SCO2, RBM28, TMED7, SCRIB, IFI16, THRA, TMEM245, MTOR, PFDN1, POLR1C, PEPD, ACACA, ATP5PD, ATP13A1, KPNA6, RABGAP1, PAEP, LAMTOR1, TM9SF3, CD81, UBE3A, PFKL, CAPRIN1, AP2S1, ATP4A, ATP5PF, ABCC1, ATXN2L, TRAPPC4, SELENOT, GRSF1, TOMM6, MRPS18A, ACBD3, ILK, FAR1, PSMD13, PUS1, SLC25A19, ANXA4, MRRF, NDUFAB1, BRK1, SIGMAR1, MRPS24, CBL, THOC2, SOD2, RRP12, IVD, SQSTM1, EXOSC9, NDUFB11, PGM1, DHX29, TIMM17B, USP4, ANXA11, ACAT2, LAP3, AGK, KPNA4, SF3B2, AK3, ANAPC1, PDCD5, RPS13, RBM25, URB1, ELP1, SMARCA1, GCLM, ACOT13, IER3IP1, ALDH1L2, AP3S1, ROCK2, TMED2, EIF3F, NAGK, SERPINB9, ETHE1, MOCS2, RPS15, MRPS28, TMED5, TJP1, ACOX3, NIT2, PHF5A, PLXNC1, CLTA, SH3GLB2, PYCR3, ATP6V1A, PCM1, UAP1L1, KRT14, RAP1GDS1, H1-4, ANAPC7, EIF2B1, SLC25A12, TIGAR, TEX10, SPCS3, TMED4, MAP4, NSDHL, P4HB, ELOVL1, NDUFS2, KIF20B, UFL1, RNF125, GCC2, CDKN2AIP, FNDC3B, NUDT2, GRB2, LMAN2, DPP3, NIPSNAP3A, MRPL17, KDELR2, WASHC5, GLS, IQGAP2, NSF, ADK, CEP250, KRT7, MRPL46, NELFB, TBCE, GIPC1, TOMM20, PPIE, LLGL1, GEMIN4, RO60, LSM8, DYNLL1, MAPK8IP3, HYPK, EMC7, WNK2, APOO, ZC3H15, TRAM1, IFT25, REEP6, ADSL, GNG12, PPIH, HDHD3, AKAP9, MRPL11, RER1, ERCC6L, CC2D1A, HEATR1, ACAA2, PTPMT1, AP3M1, CIAO2A, TSR1, KRT13, EMG1, POLR2L, POR, GLTP, NDUFA5, SWAP70, ERAP1, UFD1, HNRNPUL1, SCD, PDIA4, PDCD10, UGP2, SLC4A2, HDAC2, ERLIN2, HNRNPA0, MYDGF, GSTM3, OAS3, MRPL13, SSR1, GSTK1, SMARCA4, TIMM23, ANKRD17, UBAP2L, LRRC8A, MPDU1, CLASP2, COX7A2L, NDUFV2, KDM1A, DDX42, CYC1, BRI3BP, ARPC5, NMT1, SF3A2, BSG, ARHGDIB, NCAPD3, PSMD7, PPCS, RCN1, STAT1, TMEM70, CISD1, DST, SH3BP1, COX7A2, LMF2, NUP62, PTP4A2, HAUS6, PRPF31, CUTA, PRPF19, PAPSS1, NME3, COPS4, VPS26A, MOB1A, MRPL19, PTPN11, PSPC1, STX7, DSP, KRT17, ZC3HAV1, IDI1, ITGAD, UBQLN4, LEMD3, HEBP1, NOP9, NUP153, RPS6KA3, CAST, GSTM1, EMC6, KRT23, H1-8, DNAJA2, DHX37, KRT75, NDUFA7, IMPA1, DNAJC3, CTNNBL1, PCYT1A, POLR3A, RFC2, NAP1L4, NDUFAF2, PPFIA1, AIMP1, UQCRFS1, TEX15, COPS6, GMFB, GCDH, TXLNG, FTL, PSMA3, ARPC1A, SNX6, H1-3, CAMK2D, MVP, SCAMP2, HEBP2, SYTL5, OXSR1, TOR1AIP1, FAHD1, NUP133, UBE2D3, FARSA, PNN, NDUFA6, COX5A, EMD, PRPF6, POLE, MRPL22, SCFD1, DNAH6, ACACB, BBX, SUMO1, ASMTL, H1-5, NDUFA12, GFM2, SH3BGRL, NUDT21, SYNE3, GPS1, PITRM1, COX6B1, IARS2, MCTS1, AP2A2, GOLGA4, UMPS, NEDD8, DCXR, ACTR3B, FOXRED1, NOP2, SDCBP, UGDH, ALDH4A1, GGH, USP15, UROD, TIMMDC1, MCM3AP, LSM2, USP34, EML4, SPAG9, TMED9, ABHD10, TACC3, CD44, F5, HSDL2, PEA15, CPD, SNX3, EXOSC10, TAP2, UBXN1, VPS28, ACSL1, IRGQ, ZNF638, PSMG1, TRRAP, RAD23B, BCKDK, FAT3, CTTN, PPT1, PACSIN2, GSS, SUCLA2, KRT10, GNAQ, PEX11B, PSMD4, BYSL, CYBC1, SNX5, CUL4B, SAMHD1, NDUFA8, ACOT2, NUP188, MRPS2, RSU1, FLOT2, SCAMP3, ACTR1B, TACO1, LBR, SPTLC2, CAPN1, ILKAP, CTSZ, SEC16A, SRRM1, COA4, NDUFAF3, FYCO1, ALDH7A1, ACAA1, RPL7L1, MRPS18B, HLA-G, LEMD2, SNRNP70, NIPSNAP1, GNAZ, MTX2, DHX16, KRT28, SEC23IP, FEN1, COPS3, TIPRL, INF2, CSNK2A2, EHD1, NAPRT, VPS35, PDHB, TOMM5, NUTF2, REM1, MTO1, TIMM44, IPO8, NBAS, TACC1, IGF2R, SAFB2, ERH, CD68, PTRH2, MOB4, UBE2E1, ANK2, ABCB8, MRPS23, KRT72, COX7C, DERL1, PSMD14, ACTR1A, EIF4B, ZNF608, TRMT1, RPL35, POLR2E, BABAM1, MRPS34, SEC23B, U2AF2, SRSF9, BPNT1, ARHGAP18, SNRPG, ASCC3, GRIPAP1, RBMX, PPFIBP1, ISG15, C8orf82, ARID4B, TRIP11, KRT37, SCARB1, SNRPA1, SNX12, FAU, DENR, MRPL47, POLDIP2, MEF2D, HDAC1, FRY, SAMM50, RABL6, SAR1B, GBE1, NAE1, PRSS3, CEBPZ, SSRP1, HNRNPUL2, WDHD1, CMIP, EP300, DHRS7B, DDX24, CCDC47, NAV3, NOP58, LRRCC1, CTNNA1, LAMP1, CUL4A, DIABLO, GID8, NES, G3BP1, PPIC, COA8, EXOSC5, IFITM2, GORASP2, NDUFA13, RBM4, NSRP1, TMOD3, SARNP, CNOT12, MAN2B1, EPB41L3, DRAP1, KIF1A, PCMT1, PPP1R10, CAP1, RNPEP, NOP56, KRT78, FDXR, HLA-C, GFM1, GNPAT, PFDN5, PGP, ACO2, LAMP2, SSR3, RAB22A, RABL3, PRRC2A, ACOT9, WDR77, MYG1, NDUFB9, SARS2, KRT19, PBDC1, TXNRD2, KRT71, ATP12A, SNAP23, PREB, OGT, MGST3, CBFB, SUPT6H, NRAS, SHROOM3, CPT2, SRXN1, MAP2K2, FKBP11, PAK2, TTLL12, CYBA, GTPBP4, NUP214, EIF2AK4, AKAP1, ATL3, HMOX1, MRPL10, GPAA1, BCLAF1, GOLPH3L, RAB3D, SLC25A43, HTT, NUP88, PLCH1, KRT73, AFG3L2, LARS2, HMX3, MRPL43, ACTL6A, MSN, NCKAP1, CLCN7, NDUFA9, ASPDH, PSMG2, ATP2B1, NIPSNAP2, PADI1, MRPS35, PSMB9, MRPS22, POLR2H, PFN2, FKBP15, GYS1, SACM1L, GLE1, CSK, KRT1, SEC24B, BAZ1A, CYB5R1, EARS2, MARCKS, TARS3, MTSS1, GTF3C3, KRR1, AP3D1, GUF1, PPIL3, MRPS16, KRT77, SRP54, RAD21, DARS2, XPNPEP1, VAMP3, NAXE, RRAGA, UCK2, FKBP2, EXOSC6, VPS29, DYNC1I2, UBE2I, RAB11A, EIF2B4, EIF2AK2, ACO1, DDX50, PPP6C, PSMD9, SQOR, UQCRH, PARP4, SFXN3, CD59, SLC4A1AP, RAB25, GTF2A2, TUT7, ITPR1, IGF2BP2, H4C7, EIF2S3, PRKCSH, ERP44, UBL4A, GAK, MRPL4, VIRMA, COL28A1, KRT76, PI4K2A, DBNL, PPP6R3, CPSF6, NDUFB5, VPS25, ARHGAP1, NDUFC2, GANAB, NDUFV1, GOLT1B, MLEC, RAB6A, CUL2, ABHD14B, UQCR10, SOD1, TMEM43, CIAO2B, ABCF1, KPNA3, THEM6, BCAP29, STAU1, CAMK2B, WASHC4, PRPS1, MT1G, CA2, FAM3C, UCHL3, RPRD2, IDH1, COPS2, MYO5A, STAG1, LMNB2, ALYREF, PSMD5, RMND1, TUBG1, LMNA, COX20, MRPL21, ALDH3B1, MAGEB3, GRIN1, FAF2, KRT2, SET, FAM162A, ZC3H13, DDAH1, GET3, EPPK1, PSIP1, ATP5ME, UBE4A, SCAF4, ATP6V1B2, NIBAN2, PI4KA, DNAJB6, NTPCR, KRT3, SLC25A11, EMC2, PRKAG1, POLR2C, MMUT, NDUFA2, PRP4K, LGALS3, PRKACA, FUNDC2, ARPC1B, SRRT, MYO7A, FH, AASDHPPT, TCERG1, UNC93B1, PCNP, EXOSC4, ITGB5, DYNLL2, PTPN23, MPST, RMDN3, WAPL, PLXNB2, NDUFB10, FAF1, VPS4B, FKBP3, LACTB2, RPL31, SF1, H2AZ2, PA2G4, DNAJC13, OSTF1, CTSA, MANF, HCFC1, ATP6V1D, PPP3R1, UBE4B, RAB4B, SF3A3, APMAP, EMC1, GSN, ZC3HC1, TTN, OSTC, SELENON, ERG28, MYCBP, RAB3GAP2, NUDT1, ELAC2, PTCD3, HTATIP2, MOV10, NDUFS1, ATG7, NXF1, LYPLA2, AP2M1, ISOC2, THNSL1, NUP160, MAGT1, TOP1, RUFY3, EXOC2, MSRA, RALGAPA2, AQR, NDUFS8, NDUFB8, EIF6, PURB, AKR1E2, RASA3, PPME1, TM9SF2, TSG101, CELF4, NAA25, MRPL3, RAD50, DCUN1D1, MRPL12, DNPH1, MAP2K1, RTF1, HMGCL, PSMB1, TXNDC17, ARL6IP1, AGPS, KRT36, DYNC2H1, GALK1, KRT33B, MRPL1, KRT79, MAPK3, ALDH3A2, MRPL9, LUC7L, BIN2, PRRC2C, ECI1, SBNO1, PUS7, LYPLA1, MRPS15, CORO1A, KRT9, BRIX1, XRN2, ERBIN, GIGYF2, ARPC5L, KRT31, MGST2, ATL2, PLCG2, SCPEP1, RFC5, GAR1, EFHD2, EMC4, ARAP3, TXNDC12, COXFA4, KRT35, COMT, TFB2M, SCAMP1, PROX1, EXOSC2, TMEM126A, MRPS10, NFKB1, NT5DC2, ZW10, DCAF1, DPYSL2, H1-0, MYCBP2, SRP68, YKT6, CCDC25, DLST, DOCK6, CAB39, UTP20, TRIM32, PSME4, MRPL58, ERP29, LYRM7, ARHGEF28, GUK1, ATP6V1E1, PLK1, MAP2K3, SNU13, ALDH16A1, MAN2A1, FHOD1, SNX9, EXOSC7, UBE3C, NAA16, TARS2, STXBP3, MRPL24, GNL3, HKDC1, DCPS, TSLIG3B, COLGALT1, SEC24C, AP2A1, DCPH1, ABCF2, ITGA5, CAP2, KPNA1, ZNF207, STUB1, NIT1, NUDCD2, PYGM, CORO1B, DCUN1D5, DDT, VMP1, SEC23A, DIMT1, PDXK, TIMM8B, PSMG3, NTMT1, PAFAH1B3, SNX1, PREP, MRPS25, ESD, MYO1G, IDH3G, GFAP, CNDP2, CSTF1, AP1B1, UACA, SYMPK, ISOC1, OCIAD1, ACADS, GOT1, ITGAV, UCHL5, PRPF4, UBA7, GOLGA5, GNA11, COX5B, PPP6R1, TOR1AIP2, FKBP5, PLOD1, MYO9B, PLP2, SCARB2, UBA3, ANLN, KIF21A, HARS2, FLOT1, TOP2B, BUD31, GNS, MRPL49, AFG2A, ATP6V0C, SUPT5H, TRIR, PUM3, UNC79, POLR1B, UBE2O, SEC24D, VKORC1L1, ANXA6, PSMF1, B2M, TOR1A, HLA-B, RELA, KDM3B, TOMM22, MESD, RIC8A, NEFH, IP6K2, SEC63, AP1S1, RRM2, CBR3, RBM26, ASPH, SPRYD4, CPSF2, TRAF2, DOP1B, ZYX, UBR5, DYNLRB2, CLIP2, SNRPD3, CSDE1, PSMD11, DHFR, RPA2, RAB4A, DIDO1, FNDC3A, RDH11, TRIP6, ARHGAP29, AP3B1, NIPBL, VPS37B, USP39, MBOAT7, MRPL16, GTF3C4, ALG1, HERC2, MRPS26, SERPINA7, BAHCC1, UQCRB, SYNE1, ARHGEF1, MARCKSL1, ATM, CLIC2, KATNAL2, DCTPP1, PICALM, ECH1, POLR2A, PLOD3, COPS7A, RPS29, NDUFB6, SEC62, MRPS21, DNM2, STRBP, TMEM205, GSR, BLM, SLC4A7, MRTO4, BAZ1B, SUCLG1, MTFP1, ATP1A4, VPS35L, PAFAH1B1, PFDN4, YTHDF3, BTAF1, TMF1, ZRANB2, ARFGEF1, HMGCS1, MTREX, QDPR, KDELR1, KHDRBS1, EIF1, SERPINB8, MRPL42, DNAJC11, NUP107, DNAH12, SLC25A24, STX3, SKIC8, CTSC, PKN2, PRSS2, FKBP8, RCC1, SDR39U1, MRPS17, GMFG, USP14, CSNK2A1, RAF1, TFAM, ABCB7, OBSCN, SRPRA, ADH5, KRT5, STAT6, NDUFS3, VPS13C, TPM1, COL6A3, KRT16, SNRPB, PES1, TIMM13, SKP1, CISD2, NUP85, SAE1, RRM2B, CAPNS1, PMM2, BNIP1, HEXB, LRRC47, NQO2

Column: supp_M113.032953_mcp.M113.032953-2.xlsx-Table_S13-Unnamed_5
Caption: Supplemental Data
Genes (908): FASTKD4, DDAH1, RPA3, MRPL53, TBL1XR1, CMIP, H2AZ2, MRPL41, STAG1, TMEM214, TMED5, HSPA14, PI4K2A, LMF2, MRPL48, CNDP2, KRT84, SEC13, MCM3AP, POLD1, PSME4, ACACB, MRPL58, ZNF207, MRPS17, EIF2S3, HMX3, DYNLRB1, PTGR1, ANK2, ASPDH, NDUFB11, ZC3HAV1, SPTBN4, DCTN3, RFC2, F5, USP39, DDX50, DNAH12, BAZ1A, PGP, TFAM, CMTM3, EBNA1BP2, WDR5, ACOT13, MRPL10, KRT78, UCHL3, GAK, SNRPG, NAGK, KDELR2, ISOC1, CUL2, GET3, MRPS25, CLIP2, NDUFA3, SARNP, MAP2K1, NDUFS7, ACTR1B, FARSA, MRPS26, SEC24B, RPL7L1, KRT71, EMC6, TARS2, NUDCD2, NCAPD3, BAHCC1, BIRC6, PSIP1, GFAP, ACYP1, COPS2, ATP5F1D, ARPC5L, MED23, MTOR, NAA25, REM1, UBE2D3, RPRD2, ERG28, GTPBP4, UBE2E1, RNF213, UGP2, UGDH, SNX1, PLXNC1, NOP9, DCPH1, ASAH1, HNRNPH3, RFC5, REEP6, STK24, MYO5A, KRT38, CTSC, PCLO, UBE3C, PPP1R10, MRPL17, MOGS, KRT72, EPB41L3, WASHC4, CDC42BPB, ARPC1A, GNL3, MRPL12, GLRX5, SNX12, CIRBP, ALG1, SPTLC2, DNM3, CSNK2A2, EMC7, SEC24C, ADK, SNX3, KDM1A, DDT, TSG101, COPS7A, TMA7, FAF1, EMC1, COA3, NEDD8, CD59, MANF, TTN, LAMP1, DIMT1, AQR, SMARCA1, KRT17, KRT5, PFDN4, FKBP15, CEP250, NDUFA13, AKR1E2, LACTB2, DCUN1D1, DNAJC11, DHX37, CLTA, KRT80, ISG15, GLE1, EHD1, CHCHD2, AP2A2, PTPN11, AP3S1, AK5, SLC25A43, GBA1, TOP2A, KPNA3, YBX3, DYNLL1, PEPD, TRAM1, WASHC5, KRT16, VMA21, AGO2, DYNLRB2, TIMM17B, NDUFV2, NUTF2, RPA2, PPME1, NDUFA6, TIMMDC1, ARAP1, DBNL, MAN2A1, RAB25, ADH5, PSMG3, KRT79, HIBADH, FUNDC2, MMGT1, PNN, DST, PRSS3, BCAP29, DHX29, GEMIN4, RCN1, TEX264, MRPS18B, KNTC1, TMEM126A, NDUFS8, CNPY2, NUDT1, CEBPZ, ZC3H13, MYDGF, ATP5PF, PREB, MEPCE, DDX24, SUCLG1, OXSR1, TM9SF3, MCTS1, EDEM1, KRT77, DAZAP1, TIMCC, SWAP70, RABL6, KATNAL2, AP3M1, FDXR, SCFD1, VPS26A, MAGEB3, SRP19, KRT37, DDX6, SLC35E1, KDM3B, VPS4B, DSP, ZC3H4, LAMP2, PUS7, PRPS1, EXOSC6, MRPS35, ATP6V1F, MOB1A, UBE4B, SNRPB, H1-0, QNG1, NUP88, USP10, FLOT1, FRY, HERC2, MAP2K3, MPST, ASMTL, HKDC1, MRPL24, RAPGEF1, KRT27, TMEM41B, TMEM70, TAF15, TMEM167A, MRPL49, ABCF3, POLR1C, EWSR1, SSRP1, DCTN2, DYNC2H1, MRPL46, DCXR, KPNA1, MRPS21, SIGMAR1, CBR3, MRPS10, MAN2B1, KRT75, MRPL13, BROX, PFDN5, SERPINA7, NUDT2, LARS2, ARHGAP1, ERO1A, LYPLAL1, CUL4A, BLM, OAS3, UGGT2, SF1, TARS3, MRPL23, RAB4B, SEC11C, PRKAG1, TACO1, CELF1, SELENOT, LAMTOR1, SH3BP1, QDPR, HMGCS1, VPS29, LYRM7, ABHD10, EIF4E, NTPCR, PRKAR1A, STAT6, H1-4, CISD2, IDH3G, MRPL47, CLASP2, HCCS, ABHD11, MIX23, ROMO1, PPP4C, NDUFB8, TOP1, CNIH4, ANKRD17, HNRNPA0, THUMPD1, DCAF1, C8orf82, TYMS, TMED4, KRT9, ZNF638, G3BP1, PRPF3, RUFY3, POLR2L, RPA1, MOB4, DRAP1, DIABLO, RPS6KA6, ACAD8, EIF2B4, ATPAF2, FKBP3, GTF3C4, GCDH, AP2A1, MTO1, SNX9, PAFAH1B3, GFM2, GRIN1, IVD, TIMM8A, KRT19, SH3GLB2, MRPS15, TEX10, NAV3, MRPS27, ARID4B, DHX16, RPL31, TRABD, FAH, TMED9, TXNDC17, POLR3A, SLC4A1AP, COA8, EBP, SPRYD4, MRPL42, PITRM1, TIMM23, MRPS28, TOMM5, STX7, RPS29, SELENON, GBE1, ERCC6L, MYG1, FAHD1, SCPEP1, PTP4A2, CAMK2B, RBMXL3, PFN2, POLR2C, ALDH16A1, PRPSAP2, CBFB, KRT3, FAM162A, CTSL, NSRP1, POLR2H, TIMM21, HMGA1, GOLPH3L, NAE1, RASA3, FKBP2, PPIL1, ERH, MEMO1, WNK2, NDUFA2, PRPF31, VWA8, RAB4A, LRRC47, UBE2A, BSG, RRAGA, PRP4K, RAB3B, DNAJC2, SNU13, TLR9, ZRANB2, MGST2, MRPL14, RECQL, RRAS, PA2G4, KRT6A, COX6B1, ACACA, PPIL3, MRPS16, ZC3H15, KRT1, SKIC8, RHEB, MRPL21, PRKACA, H1-10, UQCRH, HMOX1, KRT2, EIF1, PPP1R7, EXOSC9, DNAH6, SMS, FLOT2, ELOVL5, PADI1, NOP56, PPFIA1, PAXX, GOLGA4, JAGN1, ACO1, BUD31, ABCF2, BYSL, RAB22A, DIDO1, AKR7A2, ADSL, BRI3BP, UAP1L1, CPD, PDCD6, NDUFAB1, PSMD14, IPO8, PDCD5, PSMD13, MPDU1, CDV3, DDX42, SAR1B, MOV10, TST, ARFGEF2, PCK2, TXNDC12, CTSD, NDUFS5, VPS28, BPNT1, TBCD, NDUFV1, EIF3I, CLIC2, MACF1, VMP1, DDX54, AP2S1, COX20, EIF6, YKT6, ITGAV, MRPL44, GPAA1, SERPINB9, CFAP20, TAX1BP3, MRPS24, GYS1, GLG1, DNAJC13, GUF1, CENPF, ATP1B3, EXOSC7, ESD, SUMO3, MRPL16, MYCBP2, MARCKSL1, SLC25A32, TOR1AIP2, PROX1, ARL6IP1, KRT76, LAMTOR2, RBM4, PFDN1, DCPS, NDUFA7, NOP10, TRAPPC4, KRT24, ANAPC1, GAA, MRPL1, ASCC3, UQCC1, NDUFA5, BANF1, ATP5MG, BRK1, PLCB3, GOLPH3, STUB1, RBM28, EXOSC4, FUS, PAEP, BET1, MRPS23, DYNLL2, SRSF9, RBMX, KRT26, HEBP2, KRT73, PSAP, CSNK2A1, SBNO1, ACTL6A, KRT15, RPRD1A, ANAPC7, LAMTOR3, NAMPT, NDUFAF3, MTHFD2, UQCR10, KMT2C, H1-2, BAZ1B, ATP6V1G1, GPS1, HLA-B, TIPRL, RELA, IDI1, VAMP3, USP4, UBA3, PMVK, EP300, PCYOX1, GIGYF2, PBDC1, TMF1, THRA, ITGA5, DNM2, MRPL3, MTX2, MAP4, MYO6, NELFB, TSLIG3B, FYCO1, PRKACB, PSMG1, PUS1, RMND1, CYCS, FTSJ3, DNPH1, ISOC2, PLOD1, NDUFB9, PITPNA, AP3B2, LEMD2, OSBP, NAA16, POLR1A, LSM6, NIT2, PARP4, UFD1, SYNE2, RALYL, IGF2BP2, LEMD3, APMAP, NDUFA9, DDRGK1, COPE, PITHD1, DYNC1I2, UBXN1, COX6C, CISD1, ARAP3, EXOC2, NIPSNAP1, SDHB, PTPMT1, ROCK2, ACADS, TTLL12, MRPS14, GOLGA7, SCAMP1, CLPTM1, PAFAH1B1, DAP3, TBCE, HINT2, TIMM8B, POLR2E, PPP3R1, GTF2A2, NHP2, AKAP1, MRPL39, BAG6, SNX5, RDH11, PDCD11, LYPLA2, UQCRB, XPNPEP1, TOLLIP, TBC1D9B, H1-5, ITGAD, SSR1, RSU1, MAP2K2, MEF2D, DPM3, LSM2, KIF4A, USP15, CELF2, HLA-G, UBE2I, THRAP3, GID8, FIS1, DNAJC3, COPS3, NIT1, AIMP1, SART1, CELF4, SEC23B, AKAP9, NUDT3, CCDC25, STX3, EXOSC5, PEA15, OBSCN, URB1, DNAJA2, UBQLN4, MRPS18A, EIF2B1, PGM1, MICOS10, MAPK3, MRPL11, SRP72, PYCR3, MRPS2, FAU, FAT3, KPNA6, MRPS34, RAD23A, PDXK, H4C7, ALDH3B1, WAPL, PNPLA8, MAPK8IP3, NAP1L4, KRT20, MRTO4, NDUFB1, PSMB9, ARHGEF1, KRT7, COX5B, KRT13, MRPL4, VAT1, PPP1R12A, ACBD3, KLC2, DEK, NDUFC2, POLR1B, EIF4B, DHRS7B, SAFB, PDS5B, TMEM109, SEC31A, AP1M1, DENR, COX7A2L, MRPS22, UQCRQ, GUK1, EIF2AK4, GGT1, SF3A2, NCLN, FTL, GTF2F2, MRPS7, CTSA, ENY2, COL6A3, PPP6C, RAF1, CTTN, NMT1, GRSF1, ALYREF, NDUFA12, HSD17B7, GOT1, NIPSNAP2, MRPL22, DHFR, TIMM13, SCD, PNPO, NDUFA10, CTNNBL1, EVL, ATP4A, RNF125, BOP1, NCKAP1, RPL35, IFT25, ABCB7, NME3, MRPL18, AP1S1, HERC1, TOR1A, GAR1, INSR, UROD, CDC73, GALK1, HTATIP2, ARMC10, RAB17, ACTR1A, PSMD9, RTF1, MYO7A, HDHD3, PLCH1, BLTP1, PUM3, NDUFB6, NDUFB5, KRT4, IFITM2, TSNAX, KRR1, PRPF6, ARFGEF1, LGALS3, NHLRC2, ZW10, CALU, PSMD5, KIF18B, ALDH4A1, GGH, ABHD14B, GMFB, SCARB1, ALB, NUDT21, MRPL43, SNX6, RABL3, UMPS, KRT14, MRPL19, GNA11, PEX1, NUP62, EMC8, TMED7, ATP6V0C, BCKDK, SNRPA, KRT28, PTRH2, SNRPD3, RAD21, NEFH, APOO, EMG1, TJP1, NDUFA8, CROCC, TRAPPC3, PPIE, EFHD1, OR1B1, VPS25, SDR39U1, EMC2, ATP5ME, YBX1, RRM2, COPS6, SAFB2, SLK, NPLOC4, ATP5F1E, PPCS, KRT10, UQCC2, SKP1, PHF5A, ARL3, SLC4A2, FHOD1, LOC391322, ROCK1, EXOSC2, B2M, BTF3, ADRM1, LRRC8A, VPS35L, YTHDF2, HSPBP1, EIF2A, CLPX, GSS, HSDL2, RBM3, MRPL9, CIAO2A, BNIP1, ACAT2, SEC23A, RBM26, PLP2, CTSZ, H1-3, RCC1, COX7A2, GNAZ, EMC4, GNS, PAFAH1B2, GLIPR2, MMUT, TUBG1, MRPL27, CUTA, CD68, MTFP1, TOMM6
